Paper: PMC10954762
Gene lists read by software from the paper's tables and supplementary files (Rummagene). Names were converted to human gene symbols, whatever the organism studied; row order is not kept.

Column: 41598_2024_57365_MOESM2_ESM.xlsx-SupplementaryTable4-Supplementary_Table_4_List_of_up-_and_downregulated_genes_in_ROR_High_tumors
Genes (222): PLXNA4, ABCA6, LEPR, AOC3, EMCN, FCER1A, AKR1C1, PLA2G2A, NTRK2, CAV2, SELP, ENPP2, SFRP4, MYOC, GDF10, GLYAT, C1QTNF7, HSPB6, GPIHBP1, SCN4B, PPP1R1A, FXYD1, DSG3, ELN, LAMA2, COL17A1, LPL, MME, ATP1A2, PCOLCE2, AOX1, OGN, TNNT3, XPNPEP2, FLRT2, CRYAB, AQP7, ALDH1L1, ANGPTL1, F10, TNXB, CFD, COL14A1, LIPE, HBB, C6, CTSG, RDH5, KRT17, RBMS3, CHRDL1, AQP1, IGF2, HP, BMX, THBS4, PGM5, C7, BMPER, CADM3, AKR1C2, HEPACAM, PTN, CES1, BHMT2, FABP4, FREM1, MEDAG, RUNX1T1, CCL21, KRT14, INMT, CD36, DMD, PRG4, VIT, LMOD1, TP63, SYNE3, LRRN4CL, MIA, PRELP, PDE2A, DPT, C14orf180, CASQ2, NPR1, ECRG4, CAVIN2, FHL1, ECM2, SLC19A3, RERGL, AVPR2, MYOM1, KRT5, ABI3BP, NGFR, SLC7A10, KCNIP2, PLAC9, OPRPN, LGALS12, MEOX1, FAT4, EBF3, DNASE1L3, C8orf88, MAB21L1, S100B, IGSF10, ABCA8, CAV1, SOX10, CAPN6, MRAP, SAA1, ACTG2, TMEM100, SRPX, HBA2, RELN, CNTNAP3B, IGF1, FAM107A, PI16, CIDEA, SLC2A4, PROS1, MAP1LC3C, PLIN4, GREM2, HBA1, WIF1, ADH1B, FAM13C, CNTFR, ADH1C, PTH1R, ACVR1C, PENK, MYH11, CKMT2, SVEP1, APOD, NNAT, GIPC2, ALDH1A2, LYVE1, KLK5, ID4, EBF1, DES, MASP1, GALNT15, PDK4, TACR1, IL33, SORBS1, TF, SLIT3, SYN2, ZBTB16, PLP1, ITGA7, ATOH8, PTGFR, PCK1, MAMDC2, CHL1, ACKR1, MUSTN1, BTNL9, CIDEC, G0S2, CLDN11, CCL14, ADAM33, PTX3, GPD1, GPC3, OSR1, ANK2, MMRN1, TMEM132C, CD300LG, SFRP1, HPSE2, LEFTY2, CA3, CCDC80, FLNC, SAA2, SCARA5, TRARG1, EGFR, MEOX2, SCN7A, CA4, ITIH5, LEP, ALX4, CCDC178, CMA1, FHL5, FGF2, ABCA9, PLIN1, VEGFD, PODN, TNMD, HSPB7, PAMR1, TSPAN7, ADIPOQ, AKAP12, STAC2, TIMP4, FMO2, CDO1, RBP4, MFAP4

Column: 41598_2024_57365_MOESM2_ESM.xlsx-SupplementaryTable5-Supplementary_Table_5_List_of_up-_and_downregulated_genes_in_ROR_Low_Intermediate_tumors
Genes (447): SLC7A10, COLEC11, SMAD9, ABCA10, SLC22A3, PKIA, RUNX1T1, SCARA5, JAML, DNASE1L3, ABCA9, CAV1, BHMT2, HBA1, ENPP2, HBB, KLK7, LEP, KLHL13, ANGPTL7, IL7R, TMEM100, DSG3, CD36, SNCAIP, MUSTN1, TMEM273, ADH1C, AKAP19, ACKR1, FOSB, ALDH1A1, WIF1, ALB, DIPK2B, G0S2, CCL23, KLK11, TMTC1, C6, SRPX, FOS, TFPI2, NFIB, MFAP4, PCOLCE2, ITM2A, KRT17, CCDC69, TNFRSF17, AKR1C2, FGF7, LIPE, KCNIP2, CMA1, PRSS12, BHLHE22, RHEX, CKMT2, F10, ANGPT1, IGFBP6, LMOD1, SLC7A3, NPY2R, TIMP4, C1R, LILRB5, KIAA0408, RDH5, CPXM2, OSR1, SOD3, IGF2, MASP1, PLCXD3, MME, SLC2A4, DZIP1, FAM162B, CD300LG, OXTR, ANGPTL4, TF, SFRP4, TTYH1, LEPR, SERPINB5, GYG2, PKP1, AQP1, SCN7A, PTGDS, TNNT3, CNTFR, FOLR1, SLIT2, SAA2, CRYAB, KRT16, FOXP2, MT1M, C7, PTX3, ADAM33, KCNAB1, CXCL2, MYH11, ABCA8, MMP23B, NPR1, CACHD1, CD1C, MARCO, GPIHBP1, NAALAD2, MEDAG, CFI, BMX, IL6, LCN6, DPT, PRRG3, FLNC, SELP, OPRPN, ATOH8, RNF150, ACADL, IL33, CD209, PRG4, EBF3, FAM110D, MRGPRF, DEFB1, RBP4, CALB2, ADH1B, MMRN1, STAC2, GABRE, PI3, SAA1, ADAMTS1, CIDEC, KRT5, CA4, MAB21L1, GREM2, FHL1, BANK1, HSPB2, FHL5, MMP3, PODN, PYGM, CCL14, S100B, PAMR1, PLP1, BICC1, GAS1, SOSTDC1, TGFBR2, RARRES1, LYVE1, FAM180A, CHRDL1, TSHZ2, CCL13, KLK6, RGMA, CHL1, XPNPEP2, PENK, GLYAT, HP, VGLL3, LRFN5, HBA2, FAT4, SYNE3, GLI1, TPO, PLAC9, MYOC, BMP6, YPEL4, TNMD, MEOX2, MUCL1, MRAP, TACR1, HRCT1, ADGRL3, CXCL1, ALDH1A2, INMT, KLHL29, CNN1, PIGR, NR2F1, LAMA2, NRG1, BOC, FAM89A, SOX10, NGFR, PTGIS, PROS1, ABCB1, ABCB5, LRRN4CL, C1QTNF7, NNAT, VEGFD, MAP1LC3C, CES1, DHRS9, NRN1, FAM180B, ALX4, TRIM29, CADM3, CD79B, EDN1, IGF1, TFPI, HLF, THBS4, CLDN11, SLC19A3, APOD, AOC3, CPXM1, CLEC10A, CTSG, C8orf88, POU2AF1, RERGL, SYT15, GPD1, FGFBP2, COL14A1, PTGS2, CYTL1, PREX2, DEPP1, KLK10, ANXA1, PPP1R16B, COL17A1, SFRP1, TP63, ALDH1L1, CORO2B, MET, OGN, TSPAN11, FREM1, CAPN6, TSPAN8, AVPR1A, FDCSP, CDO1, TWIST2, RBMS3, OLFM4, PI16, ABI3BP, FLRT2, FCN1, RSPO3, MUC15, PDE1A, DMRT2, SHE, CCL19, CLCA2, HSD11B1, PTN, SYNM, TNXB, PLIN4, PLXNA4, ROPN1B, PPP1R14A, ADM5, FABP4, GNG11, IL1R2, AKR1C3, HSPB6, EGR1, ECRG4, PCK1, RELN, EBF1, SLC16A7, AOX1, LGALS12, DSC3, GZMK, HMCN2, EGFR, CIDEA, TCEAL7, DMD, ECSCR, FMO1, C14orf180, TWIST1, ABCA6, PTGFR, PDK4, CCDC80, KLB, ACTG2, SLC17A7, CCDC178, PEAR1, CD79A, HSPB7, CFD, FGF2, FMO2, TRARG1, SPX, FAT2, CR1, SYNPO2, CFH, ACVR1C, PDGFRA, XG, S1PR1, EDN3, SOX17, DPP4, NRXN2, PDE2A, CPZ, GABRP, JAM2, PZP, DES, TMOD1, PGM5, ADGRD1, PHYHIP, FAM13C, CILP, JCHAIN, FAM107A, GEM, CXCL12, PDE3B, CASQ2, ADCYAP1R1, SLIT3, VIT, SPARCL1, C1S, GDF10, EGR2, SV2B, PPARG, ECM2, HPSE2, ADIPOQ, MIA, SYN2, FXYD1, KLK8, CCL18, KIT, BTNL9, ANGPTL1, ID4, TRABD2A, KLK5, CCL21, PPP1R1A, LEFTY2, AVPR2, FCER1A, DCN, LHFPL6, AKR1C1, GALNT15, FBLN5, KLRB1, MRC1, MCTP1, CCL24, IL34, FABP7, MATN2, ATP1A2, TAC1, CNTNAP3B, PLIN1, GIPC2, ELN, COL6A6, SVEP1, ST6GALNAC1, PLA2G2A, PLPPR4, CCN5, PTH1R, PID1, LGI4, TMEM132C, KRT14, BMPER, ABCC9, TSPAN7, IGSF10, ALKAL2, ANK2, CCN1, CA3, AQP7, LPL, CAVIN2, CCDC3, ITGA7, HEPACAM, HOXA5, MEOX1, PROM1, BBOX1, MYOM1, ADAMTS5, LGALS2, KRT6B, GPC3, ADAMTS9, CFP, AKAP12, PRELP, EMCN, ITIH5, IGLL5, CAV2

Column: 41598_2024_57365_MOESM2_ESM.xlsx-SupplementaryTable5-Unnamed_6
Genes (18): MAPK8IP2, NEURL1, CST5, PIGR, CARTPT, GRM4, HHIPL2, TMPRSS6, TMEM145, CYP2A6, SLC27A2, EEF1A2, CYP2A7, CEACAM5, CHGB, INSM1, SYT13, KCNJ3
